Paper: PMC11367880
Gene lists read by software from the paper's tables and supplementary files (Rummagene). Names were converted to human gene symbols, whatever the organism studied; row order is not kept.

Column: 13044_2024_205_MOESM3_ESM.docx-0-Ensembl_ID
Genes (1401): ABCA4, ABCC3, ABCC8, ABTB2, ABTB3, ACAA2, ACACB, ACHE, ACKR3, ACRBP, ACSM5, ACVR1, ADAM22, ADAMTS14, ADAMTS17, ADAMTS3, ADAMTS5, ADAMTS9, ADAMTSL5, ADCY1, ADCY8, ADGRA3, ADGRB3, ADGRD1, ADGRF1, ADGRG2, ADGRV1, ADM2, ADORA1, ADRA1B, ADTRP, AFF2, AGER, AGMAT, AGR2, AHNAK, AHNAK2, AHR, AJAP1, AJUBA, AK4, AK7, AKAP19, AKAP3, AKR1C1, AKR1C3, ALDH1A1, ALDH1A3, ALDH1B1, ALDH1L1, ALDH2, ALDH3B1, ALK, ALKAL1, ALKAL2, ALOX15B, AMACR, AMIGO2, AMOT, ANG, ANGPTL1, ANGPTL4, ANK3, ANKH, ANKRD13B, ANKRD18A, ANKRD24, ANKRD37, ANKRD9, ANKS1B, ANO5, ANO6, ANXA1, ANXA2, ANXA3, APBA2, APOE, AQP4, AQP5, AR, AREG, ARHGAP19, ARHGAP22, ARHGAP23, ARHGAP24, ARHGAP28, ARHGAP36, ARHGEF28, ARHGEF38, ARL4D, ARMCX3, ARMCX6, ARRDC4, ARSJ, ASB9, ASPHD1, ASPNAT, ASRGL1, ATF7IP2, ATP10A, ATP11A, ATP13A4, ATP2C2, ATP6V0E2, AUTS2, AVPI1, AXIN2, AXL, B3GNT3, B3GNT5, B3GNT7, B3GNT8, B4GALNT3, B4GALT5, BACH2, BAG3, BAIAP3, BANK1, BASP1, BBC3, BBLN, BCAS4, BCL2, BCL2L1, BCO2, BDNF, BEAN1, BEST4, BEX1, BFSP1, BHLHE40, BHLHE41, BID, BIRC7, BLACAT1, BMAL1, BMP4, BMP8B, BNC1, BNIPL, BRINP1, BRINP2, C10orf67, C10orf95, C15orf62, C16orf89, C17orf107, C19orf33, C1QL1, C1QTNF12, C1orf115, C1orf116, C1orf226, C2CD4A, C2CD4B, C4A, C4B, CA11, CA12, CACNA2D3, CACNB1, CACNB2, CACNB4, CACNG4, CADM1, CALR, CAMK1D, CAMK2N1, CAND2, CAPN5, CATSPER1, CAV1, CAV2, CBARP, CBLN1, CBLN4, CBR3, CCDC110, CCDC13, CCDC146, CCDC148, CCDC163, CCDC167, CCDC170, CCDC74A, CCDC9B, CCNA1, CCNI2, CCSER1, CD109, CD164L2, CD22, CD24, CD274, CD320, CD55, CDC25A, CDC25B, CDC42BPG, CDC42EP1, CDC42EP3, CDC42EP5, CDCP1, CDH16, CDH22, CDH3, CDH4, CDH6, CDHR3, CDK5RAP2, CDKN2B, CDO1, CDON, CEACAM6, CEBPA, CELF2, CELF4, CELSR1, CERS1, CES3, CFAP221, CFAP43, CFAP46, CFAP57, CFH, CFI, CGN, CGNL1, CHAF1B, CHCHD10, CHI3L1, CHN2, CHPT1, CHST2, CITED1, CITED2, CITED4, CKB, CKLF, CKMT1B, CKMT2, CLCF1, CLCNKB, CLDN1, CLDN10, CLDN16, CLDN2, CLDN3, CLDN4, CLDN9, CLIC5, CLIP3, CLMB, CLMN, CLU, CLUL1, CMTM3, CNFN, CNKSR2, COL16A1, COL23A1, COL4A5, COL7A1, COL8A1, COL8A2, COL9A3, COPZ2, CORO2A, CORO2B, CPAP, CPNE4, CPQ, CRABP1, CRABP2, CREB5, CRELD2, CRLF1, CRYBG2, CRYGN, CSGALNACT1, CST6, CTH, CTNNAL1, CTSC, CTSH, CTXN1, CWH43, CXCL14, CXCL17, CXCL2, CXXC4, CYP17A1, CYP1B1, CYP27B1, CYP2S1, CYP46A1, CYP7B1, CYSLTR2, CYSRT1, DACT1, DAPK2, DCDC2, DCHS2, DCLK2, DCSTAMP, DDO, DEPTOR, DGAT2, DGKI, DHCR24, DHDH, DHRS3, DIO1, DIO2, DIRAS3, DLC1, DLG2, DLX3, DMD, DMRT3, DNAAF1, DNAH7, DNAH9, DNAI3, DNM3, DNPH1, DOCK11, DOCK9, DOK7, DPP4, DPP6, DPY19L1, DPY19L2, DPYSL3, DRAM1, DRAXIN, DRC2, DSC2, DSC3, DST, DTX4, DUSP15, DUSP19, DUSP23, DUSP4, DUSP5, DUSP6, DUSP8, EBF4, ECE1, ECRG4, EDA, EDARADD, EDEM1, EDN3, EFCAB12, EFHC2, EGFR, EHF, ELAPOR1, ELF3, ELFN2, ELMO1, ELOVL6, EMILIN2, EML1, EML6, EMP1, EMP2, EMP3, ENDOD1, ENO3, ENTPD1, ENTPD2, ENTPD3, ENTPD8, ENTREP2, EPHA10, EPHA2, EPHA4, EPHB1, EPHB3, EPHX4, EPOP, EPPK1, EPS8, ERBB3, ERO1B, ERP27, ESAM, ESPN, ESR1, ESRRG, ETHE1, ETNK2, EVA1A, EVPL, EYA2, F2RL1, FA2H, FADS2, FADS3, FAM110B, FAM167A, FAM178B, FAM20C, FAM234B, FAM24B, FAM43A, FAM81A, FAS, FAXC, FAXDC2, FBLN7, FBN2, FBN3, FBXL16, FBXO10, FBXO2, FBXO41, FCGBP, FERMT1, FGF12, FGF2, FGFBP1, FHAD1, FHDC1, FHL1, FHL3, FHOD3, FIBCD1, FIGN, FIGNL1, FLNA, FLRT3, FMNL2, FMOD, FN1, FNDC4, FNDC5, FOSL1, FOSL2, FOXA2, FOXE1, FOXP2, FOXQ1, FREM2, FRK, FRMD5, FRMPD2, FRMPD3, FSTL3, FTCDNL1, FTH1, FXYD5, FZD7, FZD8, G0S2, GABBR2, GABRB2, GABRB3, GADD45A, GALE, GALNT10, GALNT17, GALNT18, GALNT5, GALNT7, GALNTL6, GAP43, GATA3, GATM, GBP3, GCAT, GCNA, GCNT4, GCSH, GDF15, GGCT, GGN, GGT6, GHR, GIPR, GJB3, GJC2, GLDN, GLI3, GLRB, GLS, GLT1D1, GNA14, GNAI1, GNAS, GNAZ, GOLGA7B, GOLGA8N, GOLT1A, GPAM, GPAT3, GPD1L, GPER1, GPM6A, GPR153, GPR155, GPR160, GPR161, GPR173, GPR39, GPR61, GPR83, GPRC5B, GPX3, GRAMD1B, GRAMD2B, GRB14, GRB7, GRHL3, GRID1, GRIK4, GRIN2A, GRIN2C, GRM4, GSN, GSTM3, GUCY2D, GULP1, GVQW3, GXYLT2, GYG2, H2AC25, H4C16, HACD1, HAS3, HBEGF, HCN4, HES1, HES2, HEY2, HGD, HHATL, HKDC1, HLA-G, HLF, HMGA1, HMGA2, HPCAL4, HPN, HPSE, HRH1, HS6ST3, HSD11B2, HSPA5, HSPB7, HSPB8, HYOU1, ICAM1, ICAM5, ID1, ID3, ID4, IER3, IER5L, IFIT5, IFTAP, IGDCC4, IGFBP5, IGFBP6, IGFL2, IGFN1, IGSF1, IGSF9, IKZF2, IL17RD, IL1R1, IL1RAP, IL1RN, IL22RA1, IL33R, IL36R, INAFM2, INAVA, INF2, INHBB, INMT, INPP5J, IP6K3, IPCEF1, IQCH, IQGAP2, IRAK2, IRS1, IRS2, ISM1, ISYNA1, ITGA2, ITGA3, ITGA7, ITGA9, ITGB4, ITGB6, ITGB8, ITPR1, IYD, JPH1, KATNAL2, KAZALD1, KCNAB1, KCND1, KCNIP3, KCNJ2, KCNK15, KCNK2, KCNK3, KCNN4, KCNQ1, KCNQ3, KCNS3, KCNT2, KCNV1, KCP, KCTD15, KCTD17, KCTD8, KDELR3, KHDRBS2, KHDRBS3, KIAA1217, KIF17, KIF5A, KIF5C, KIF6, KIT, KL, KLC3, KLF12, KLF15, KLF4, KLF5, KLF6, KLF8, KLHDC7A, KLHDC8A, KLHL13, KLHL3, KLHL30, KLHL32, KLK10, KLK11, KLK13, KLK7, KNSTRN, KRT15, KRT17, KRT19, KRT80, KY, L3MBTL4, LAD1, LAMA1, LAMB3, LAMC2, LAMC3, LCA5, LCN12, LCN2, LCN6, LDHD, LDLR, LEKR1, LEMD1, LENG9, LEPR, LGALS1, LGALS3, LGI3, LGMN, LIF, LIFR, LIN7A, LIPG, LIPH, LLGL1, LOC102724428, LONRF2, LOX, LPAR5, LRATD1, LRATD2, LRG1, LRP1, LRP2, LRP4, LRRC2, LRRC7, LRRIQ1, LRRK2, LRRN2, LTBP1, LTBP2, LTBP3, LY6E, LY6G6C, LYN, LYNX1, LYST, MACC1, MACROD2, MAFB, MAFF, MAG, MAMLD1, MAN1C1, MANF, MAP1LC3A, MAP2, MAP2K6, MAP3K5, MAP6, MAPK10, MAPK4, MAPT, MARVELD1, MATN2, MBOAT2, MDFI, MDFIC, MDH1B, MDK, ME1, ME3, MED13, MEDAG, MEGF6, MEGF9, MELTF, MET, MEX3A, MEX3D, MFAP2, MFAP3L, MFGE8, MGAT3, MGAT4B, MGAT4C, MICAL2, MID1, MIDN, MIOX, MISP, MKRN2OS, MKX, MLXIPL, MMD, MME, MMP15, MMP16, MOB3B, MPPED2, MPZL2, MRC2, MROH6, MSN, MST1R, MT1E, MT1F, MT1G, MT1H, MT1M, MT1X, MTARC1, MTARC2, MTMR11, MTMR7, MTUS1, MUC1, MUC20, MUC21, MUC4, MVP, MXRA5, MXRA8, MYCL, MYCN, MYH10, MYH3, MYO6, MYOCD, MYOM2, MYRF, MYRIP, MYT1, NAALADL2, NALF2, NAV1, NAV2, NBEA, NCAM1, NCOA7, NEB, NECAB1, NECTIN1, NECTIN3, NECTIN4, NEGR1, NELL2, NET1, NETO2, NEXN, NFATC4, NFKBIZ, NGEF, NGFR, NKAIN4, NKX2-8, NME9, NMU, NOD1, NOX4, NPAS1, NPC2, NPFFR1, NPR3, NPTXR, NPY1R, NQO1, NR1D1, NRCAM, NRIP1, NRP2, NRXN2, NT5E, NT5M, NUCB2, NUDT11, NUPR1, NXN, ODAD3, OGDHL, OLAH, OLFM2, OPLAH, OR2W3, OSBPL6, OSMR, OTOS, OVOL1, OXTR, P2RY2, PAIP2B, PALLD, PALM, PALM3, PANK1, PAPLN, PAPPA, PARM1, PARP4, PBX3, PBX4, PC, PCDH9, PCLO, PCNX2, PCSK1N, PDE10A, PDE11A, PDE4B, PDE4C, PDE4D, PDE5A, PDE8B, PDE9A, PDLIM1, PDLIM4, PDLIM7, PDZRN4, PEBP4, PEG3, PELI1, PERM1, PERP, PEX11A, PFKFB2, PFKFB3, PGF, PGM2L1, PGR, PHLDA2, PHLDA3, PHLDB2, PHYH, PHYHIP, PI4K2A, PIANP, PINLYP, PIP5KL1, PIR, PITPNC1, PKHD1L1, PKNOX2, PKP1, PKP2, PLA2G12B, PLA2G4F, PLA2G5, PLA2R1, PLAAT1, PLAG1, PLCD1, PLCD3, PLCH1, PLEKHA4, PLEKHA6, PLEKHB1, PLEKHG4, PLEKHH1, PLEKHN1, PLIN2, PLK3, PLP2, PLPP2, PLXNC1, PMAIP1, PNMA6A, PNMA8A, PNMT, PNP, PNPLA5, POPDC2, POU2F3, PPARGC1A, PPL, PPM1H, PPM1L, PPP1R14C, PPP1R1B, PPP1R1C, PPP1R3C, PRDM1, PRDM16, PRELID3A, PRICKLE1, PRICKLE2, PRKACB, PRKCA, PRKCE, PRKCQ, PRODH, PROS1, PROSER2, PROX1, PRR15, PRR15L, PRR36, PRRG1, PRSS12, PRSS2, PRSS22, PRSS23, PRTFDC1, PRTG, PSAT1, PSD3, PSORS1C1, PTCHD4, PTGS2, PTK2B, PTP4A3, PTPDC1, PTPN14, PTPRD, PTPRE, PTPRF, PTPRU, PWWP3B, PYGM, PYROXD2, QPCT, QPRT, QRICH2, QSOX1, RAB27A, RAB27B, RAB31, RAC3, RAD23B, RADX, RAET1G, RAG1, RAI14, RAMP1, RAP1GAP, RAPGEF5, RARB, RASD2, RASGEF1A, RASGEF1B, RASGRF1, RASSF6, RBBP8NL, RBM20, RBP7, RBPMS2, RDH5, REEP2, REN, RGN, RGS11, RGS16, RGS17, RGS4, RHBDF1, RHEX, RHOBTB1, RIMS2, RIMS4, RIN1, RIPOR3, RMI2, RNASE4, RND1, RND2, RND3, RNF144A, RNF150, RNF157, RNF183, RNF212, RNF224, RNF39, RNF43, ROR1, RPP25, RPS6KA6, RPS6KL1, RRAS, RSPO4, RTKN2, RTL4, RTN2, RTN4R, RUNX1, RUNX2, RXRG, RYR1, RYR2, S100A1, S100A10, S100A11, S100A16, S100A2, S100A4, S100A5, S100A6, S1PR2, SACK1A, SALL4, SAMD11, SAMD15, SAMD4A, SAMD5, SAXO2, SCARA3, SCARB1, SCEL, SCG5, SCML2, SCN1B, SCN2B, SCNN1A, SCUBE1, SCUBE3, SDC3, SDC4, SDK1, SDK2, SEC14L2, SEC14L6, SEL1L3, SELENBP1, SEMA3B, SEMA3D, SEMA4G, SERINC2, SERPINA1, SERPINB8, SEZ6L2, SFN, SFTA2, SFTPD, SGCE, SGIP1, SGK3, SGMS1, SGMS2, SGSM1, SH2D5, SH3BGR, SH3BGRL3, SH3BP2, SH3RF2, SHANK2, SHC3, SHF, SHROOM4, SIGLEC15, SIM2, SIPA1L2, SIRT4, SLA, SLC15A2, SLC16A10, SLC16A2, SLC16A6, SLC17A5, SLC19A1, SLC1A1, SLC1A5, SLC20A1, SLC22A23, SLC22A31, SLC22A4, SLC24A3, SLC25A15, SLC25A33, SLC25A42, SLC26A4, SLC26A7, SLC26A9, SLC27A2, SLC27A6, SLC29A4, SLC2A13, SLC2A3, SLC2A4, SLC30A3, SLC34A2, SLC35F2, SLC35G1, SLC38A5, SLC39A14, SLC43A1, SLC49A3, SLC4A11, SLC4A3, SLC4A4, SLC5A2, SLC5A8, SLC60A1, SLC6A12, SLC6A20, SLC6A6, SLC7A6, SLC9A2, SLCO4A1, SLIT2, SLPI, SMAD9, SMIM3, SNAP25, SNCAIP, SNCG, SNED1, SNTA1, SNX22, SNX30, SOD3, SORBS2, SORCS2, SOWAHA, SOX4, SOX8, SPAG5, SPATA24, SPECC1, SPHK1, SPINK2, SPINK5, SPINT1, SPIRE2, SPMIP1, SPMIP8, SPOCD1, SPOCK1, SPOCK2, SPRED3, SPSB1, SPTBN2, SPX, SRCIN1, SREBF1, SRGAP2, SRL, SSC4D, SSPN, SSTR3, SSX1, ST3GAL6, ST6GAL1, ST6GAL2, ST6GALNAC3, ST6GALNAC5, STAC, STARD13, STARD4, STBD1, STING1, STK32A, STOX2, STRA6, STRADB, STX1B, STXBP5L, SULF1, SULF2, SULT1A1, SULT1A2, SULT2B1, SUSD4, SUSD5, SYBU, SYN1, SYNDIG1, SYNDIG1L, SYNE1, SYNGR1, SYP, SYPL2, SYT1, SYT12, SYTL1, SYTL2, SYTL5, TACC2, TACSTD2, TAGLN2, TBC1D2, TBC1D4, TCAF2, TCEAL2, TCERG1L, TCF7, TCF7L1, TDRD6, TDRD9, TECTA, TENM1, TENT5A, TENT5B, TENT5C, TESC, TEX2, TFAP2C, TFCP2L1, TFF3, TG, TGFA, TGFBR1, TGIF1, TGM1, THEM5, TIAM1, TIMP1, TIPARP, TLCD1, TLE1, TLN2, TM4SF1, TM4SF4, TM6SF1, TMC6, TMC8, TMCC3, TMEM100, TMEM117, TMEM130, TMEM132D, TMEM154, TMEM163, TMEM171, TMEM178B, TMEM184A, TMEM217, TMEM220, TMEM232, TMEM37, TMEM38A, TMEM59L, TMEM63C, TMEM79, TMEM92, TMEM98, TMOD1, TMPRSS13, TMPRSS2, TMPRSS4, TMPRSS6, TMSB10, TMSB4X, TMT1B, TNC, TNFAIP8, TNFRSF10A, TNFRSF10C, TNFRSF11B, TNFRSF12A, TNFRSF19, TNFRSF21, TNFSF15, TNNI1, TOP6BL, TP53I3, TP53INP2, TP63, TPBG, TPD52L1, TPO, TPPP, TPRG1, TPST2, TRABD2A, TRAK2, TRIM14, TRIM16, TRIM17, TRIM29, TRIM47, TRIM58, TRIM63, TRMT9B, TRPC5, TRPV6, TSC22D1, TSPAN33, TTC34, TTC39B, TTLL7, TTYH2, TUB, TUBA1A, TUBA4A, TUBB3, TUSC3, TYRO3, UACA, UBE2QL1, UCP2, UGT8, ULBP2, UNC5B, UNC5C, UNC5CL, UPP1, USP2, USP44, UST, VASN, VAV3, VEGFA, VLDLR, VMP1, VSTM2L, VWA2, VWA5A, WASF1, WASF3, WDR31, WDR72, WDR86, WDR93, WFS1, WLS, WNK2, WNT10A, WNT3, WNT4, WNT5A, WSCD2, WTIP, XK, XKRX, XPR1, YPEL1, YPEL4, ZBTB16, ZC3H12A, ZCCHC12, ZDHHC11B, ZFP36L1, ZFP69B, ZMAT3, ZNF100, ZNF215, ZNF365, ZNF430, ZNF431, ZNF486, ZNF697, ZNF714, ZNF90, ZYX

Column: 13044_2024_205_MOESM3_ESM.docx-0-gene_symbol
Genes (1404): ABCA4, ABCC3, ABCC8, ABTB2, ABTB3, ACAA2, ACACB, ACHE, ACKR3, ACRBP, ACSM5, ACVR1, ADAM22, ADAMTS14, ADAMTS17, ADAMTS3, ADAMTS5, ADAMTS9, ADAMTSL5, ADCY1, ADCY8, ADGRA3, ADGRB3, ADGRD1, ADGRF1, ADGRG2, ADGRV1, ADM2, ADORA1, ADRA1B, ADTRP, AFF2, AGER, AGMAT, AGR2, AHNAK, AHNAK2, AHR, AJAP1, AJUBA, AK4, AK7, AKAP19, AKAP3, AKR1C1, AKR1C3, ALDH1A1, ALDH1A3, ALDH1B1, ALDH1L1, ALDH2, ALDH3B1, ALK, ALKAL1, ALKAL2, ALOX15B, AMACR, AMIGO2, AMOT, ANG, ANGPTL1, ANGPTL4, ANK3, ANKH, ANKRD13B, ANKRD18A, ANKRD24, ANKRD37, ANKRD9, ANKS1B, ANO5, ANO6, ANXA1, ANXA2, ANXA3, APBA2, APOE, AQP4, AQP5, AR, AREG, ARHGAP19, ARHGAP22, ARHGAP23, ARHGAP24, ARHGAP28, ARHGAP36, ARHGEF28, ARHGEF38, ARL4D, ARMCX3, ARMCX6, ARRDC4, ARSJ, ASB9, ASPHD1, ASPNAT, ASRGL1, ATF7IP2, ATP10A, ATP11A, ATP13A4, ATP2C2, ATP6V0E2, AUTS2, AVPI1, AXIN2, AXL, B3GNT3, B3GNT5, B3GNT7, B3GNT8, B4GALNT3, B4GALT5, BACH2, BAG3, BAIAP3, BANK1, BASP1, BBC3, BBLN, BCAS4, BCL2, BCL2L1, BCO2, BDNF, BEAN1, BEST4, BEX1, BFSP1, BHLHE40, BHLHE41, BID, BIRC7, BLACAT1, BMAL1, BMP4, BMP8B, BNC1, BNIPL, BRINP1, BRINP2, C10orf67, C10orf95, C15orf62, C16orf89, C17orf107, C19orf33, C1QL1, C1QTNF12, C1orf115, C1orf116, C1orf226, C2CD4A, C2CD4B, C4A, C4B, CA11, CA12, CACNA2D3, CACNB1, CACNB2, CACNB4, CACNG4, CADM1, CALR, CAMK1D, CAMK2N1, CAND2, CAPN5, CATSPER1, CAV1, CAV2, CBARP, CBLN1, CBLN4, CBR3, CCDC110, CCDC13, CCDC146, CCDC148, CCDC163, CCDC167, CCDC170, CCDC74A, CCDC9B, CCNA1, CCNI2, CCSER1, CD109, CD164L2, CD22, CD24, CD274, CD320, CD55, CDC25A, CDC25B, CDC42BPG, CDC42EP1, CDC42EP3, CDC42EP5, CDCP1, CDH16, CDH22, CDH3, CDH4, CDH6, CDHR3, CDK5RAP2, CDKN2B, CDO1, CDON, CEACAM6, CEBPA, CELF2, CELF4, CELSR1, CERS1, CES3, CFAP221, CFAP43, CFAP46, CFAP57, CFH, CFI, CGN, CGNL1, CHAF1B, CHCHD10, CHI3L1, CHN2, CHPT1, CHST2, CITED1, CITED2, CITED4, CKB, CKLF, CKMT1B, CKMT2, CLCF1, CLCNKB, CLDN1, CLDN10, CLDN16, CLDN2, CLDN3, CLDN4, CLDN9, CLIC5, CLIP3, CLMB, CLMN, CLU, CLUL1, CMTM3, CNFN, CNKSR2, COL16A1, COL23A1, COL4A5, COL7A1, COL8A1, COL8A2, COL9A3, COPZ2, CORO2A, CORO2B, CPAP, CPNE4, CPQ, CRABP1, CRABP2, CREB5, CRELD2, CRLF1, CRYBG2, CRYGN, CSGALNACT1, CST6, CTH, CTNNAL1, CTSC, CTSH, CTXN1, CWH43, CXCL14, CXCL17, CXCL2, CXXC4, CYP17A1, CYP1B1, CYP27B1, CYP2S1, CYP46A1, CYP7B1, CYSLTR2, CYSRT1, DACT1, DAPK2, DCDC2, DCHS2, DCLK2, DCSTAMP, DDO, DEPTOR, DGAT2, DGKI, DHCR24, DHDH, DHRS3, DIO1, DIO2, DIRAS3, DLC1, DLG2, DLX3, DMD, DMRT3, DNAAF1, DNAH7, DNAH9, DNAI3, DNM3, DNPH1, DOCK11, DOCK9, DOK7, DPP4, DPP6, DPY19L1, DPY19L2, DPYSL3, DRAM1, DRAXIN, DRC2, DSC2, DSC3, DST, DTX4, DUSP15, DUSP19, DUSP23, DUSP4, DUSP5, DUSP6, DUSP8, EBF4, ECE1, ECRG4, EDA, EDARADD, EDEM1, EDN3, EFCAB12, EFHC2, EGFR, EHF, ELAPOR1, ELF3, ELFN2, ELMO1, ELOVL6, EMILIN2, EML1, EML6, EMP1, EMP2, EMP3, ENDOD1, ENO3, ENTPD1, ENTPD2, ENTPD3, ENTPD8, ENTREP2, EPHA10, EPHA2, EPHA4, EPHB1, EPHB3, EPHX4, EPOP, EPPK1, EPS8, ERBB3, ERO1B, ERP27, ESAM, ESPN, ESR1, ESRRG, ETHE1, ETNK2, EVA1A, EVPL, EYA2, F2RL1, FA2H, FADS2, FADS3, FAM110B, FAM167A, FAM178B, FAM20C, FAM234B, FAM24B, FAM43A, FAM81A, FAS, FAXC, FAXDC2, FBLN7, FBN2, FBN3, FBXL16, FBXO10, FBXO2, FBXO41, FCGBP, FERMT1, FGF12, FGF2, FGFBP1, FHAD1, FHDC1, FHL1, FHL3, FHOD3, FIBCD1, FIGN, FIGNL1, FLNA, FLRT3, FMNL2, FMOD, FN1, FNDC4, FNDC5, FOSL1, FOSL2, FOXA2, FOXE1, FOXP2, FOXQ1, FREM2, FRK, FRMD5, FRMPD2, FRMPD3, FSTL3, FTCDNL1, FTH1, FXYD5, FZD7, FZD8, G0S2, GABBR2, GABRB2, GABRB3, GADD45A, GALE, GALNT10, GALNT17, GALNT18, GALNT5, GALNT7, GALNTL6, GAP43, GATA3, GATM, GBP3, GCAT, GCNA, GCNT4, GCSH, GDF15, GGCT, GGN, GGT6, GHR, GIPR, GJB3, GJC2, GLDN, GLI3, GLRB, GLS, GLT1D1, GNA14, GNAI1, GNAS, GNAZ, GOLGA7B, GOLGA8N, GOLT1A, GPAM, GPAT3, GPD1L, GPER1, GPM6A, GPR153, GPR155, GPR160, GPR161, GPR173, GPR39, GPR61, GPR83, GPRC5B, GPX3, GRAMD1B, GRAMD2B, GRB14, GRB7, GRHL3, GRID1, GRIK4, GRIN2A, GRIN2C, GRM4, GSN, GSTM3, GUCY2D, GULP1, GXYLT2, GYG2, H2AC25, H4C16, HACD1, HAS3, HBEGF, HCN4, HES1, HES2, HEY2, HGD, HHATL, HKDC1, HLA-G, HLF, HMGA1, HMGA2, HPCAL4, HPN, HPSE, HRH1, HS6ST3, HSD11B2, HSPA5, HSPB7, HSPB8, HYDIN, HYOU1, ICAM1, ICAM5, ID1, ID3, ID4, IER3, IER5L, IFIT5, IFTAP, IGDCC4, IGFBP5, IGFBP6, IGFL2, IGFN1, IGSF1, IGSF9, IKZF2, IL17RD, IL1R1, IL1RAP, IL1RN, IL22RA1, IL33R, IL36R, INAFM2, INAVA, INF2, INHBB, INMT, INPP5J, IP6K3, IPCEF1, IQCH, IQGAP2, IRAK2, IRS1, IRS2, ISM1, ISYNA1, ITGA2, ITGA3, ITGA7, ITGA9, ITGB4, ITGB6, ITGB8, ITPR1, IYD, JPH1, KATNAL2, KAZALD1, KCNAB1, KCND1, KCNIP3, KCNJ2, KCNK15, KCNK2, KCNK3, KCNN4, KCNQ1, KCNQ3, KCNS3, KCNT2, KCNV1, KCP, KCTD15, KCTD17, KCTD8, KDELR3, KHDRBS2, KHDRBS3, KIAA1217, KIF17, KIF5A, KIF5C, KIF6, KIT, KL, KLC3, KLF12, KLF15, KLF4, KLF5, KLF6, KLF8, KLHDC7A, KLHDC8A, KLHL13, KLHL23, KLHL3, KLHL30, KLHL32, KLK10, KLK11, KLK13, KLK7, KNSTRN, KRT15, KRT17, KRT19, KRT80, KY, L3MBTL4, LAD1, LAMA1, LAMB3, LAMC2, LAMC3, LCA5, LCN12, LCN2, LCN6, LDHD, LDLR, LEKR1, LEMD1, LENG9, LEPR, LGALS1, LGALS3, LGI3, LGMN, LIF, LIFR, LIN7A, LIPG, LIPH, LLGL1, LOC102724197, LONRF2, LOX, LPAR5, LRATD1, LRATD2, LRG1, LRP1, LRP2, LRP4, LRRC2, LRRC7, LRRIQ1, LRRK2, LRRN2, LTBP1, LTBP2, LTBP3, LY6E, LY6G6C, LYN, LYNX1, LYST, MACC1, MACROD2, MAFB, MAFF, MAG, MAMLD1, MAN1C1, MANF, MAP1LC3A, MAP2, MAP2K6, MAP3K5, MAP6, MAPK10, MAPK4, MAPT, MARVELD1, MATN2, MBOAT2, MDFI, MDFIC, MDH1B, MDK, ME1, ME3, MED13, MEDAG, MEGF6, MEGF9, MELTF, MET, MEX3A, MEX3D, MFAP2, MFAP3L, MFGE8, MGAT3, MGAT4B, MGAT4C, MICAL2, MID1, MIDN, MIOX, MISP, MKRN2OS, MKX, MLXIPL, MMD, MME, MMP15, MMP16, MOB3B, MPPED2, MPZL2, MRC2, MROH6, MSN, MST1R, MT1E, MT1F, MT1G, MT1H, MT1M, MT1X, MTARC1, MTARC2, MTMR11, MTMR7, MTUS1, MUC1, MUC20, MUC21, MUC4, MVP, MXRA5, MXRA8, MYCL, MYCN, MYH10, MYH3, MYO6, MYOCD, MYOM2, MYRF, MYRIP, MYT1, NAALADL2, NALF2, NAV1, NAV2, NBEA, NBL1, NCAM1, NCOA7, NEB, NECAB1, NECTIN1, NECTIN3, NECTIN4, NEGR1, NELL2, NET1, NETO2, NEXN, NFATC4, NFKBIZ, NGEF, NGFR, NKAIN4, NKX2-8, NME9, NMU, NOD1, NOX4, NPAS1, NPC2, NPFFR1, NPR3, NPTXR, NPY1R, NQO1, NR1D1, NRCAM, NRIP1, NRP2, NRXN2, NT5E, NT5M, NUCB2, NUDT11, NUPR1, NXN, ODAD3, OGDHL, OLAH, OLFM2, OPLAH, OR2W3, OSBPL6, OSMR, OTOS, OVOL1, OXTR, P2RY2, PAIP2B, PALLD, PALM, PALM3, PANK1, PAPLN, PAPPA, PARM1, PARP4, PBX3, PBX4, PC, PCDH9, PCLO, PCNX2, PCSK1N, PDE10A, PDE11A, PDE4B, PDE4C, PDE4D, PDE5A, PDE8B, PDE9A, PDLIM1, PDLIM4, PDLIM7, PDZRN4, PEBP4, PEG3, PELI1, PERM1, PERP, PEX11A, PFKFB2, PFKFB3, PGF, PGM2L1, PGR, PHLDA2, PHLDA3, PHLDB2, PHYH, PHYHIP, PI4K2A, PIANP, PINLYP, PIP5KL1, PIR, PITPNC1, PKHD1L1, PKNOX2, PKP1, PKP2, PLA2G12B, PLA2G2C, PLA2G4F, PLA2G5, PLA2R1, PLAAT1, PLAG1, PLCD1, PLCD3, PLCH1, PLEKHA4, PLEKHA6, PLEKHB1, PLEKHG4, PLEKHH1, PLEKHN1, PLIN2, PLK3, PLP2, PLPP2, PLXNC1, PMAIP1, PNMA6A, PNMA8A, PNMT, PNP, PNPLA5, POLR2J3, POPDC2, POU2F3, PPARGC1A, PPL, PPM1H, PPM1L, PPP1R14C, PPP1R1B, PPP1R1C, PPP1R3C, PRDM1, PRDM16, PRELID3A, PRICKLE1, PRICKLE2, PRKACB, PRKCA, PRKCE, PRKCQ, PRODH, PROS1, PROSER2, PROX1, PRR15, PRR15L, PRR36, PRRG1, PRSS12, PRSS2, PRSS22, PRSS23, PRTFDC1, PRTG, PSAT1, PSD3, PSORS1C1, PTCHD4, PTGS2, PTK2B, PTP4A3, PTPDC1, PTPN14, PTPRD, PTPRE, PTPRF, PTPRU, PWWP3B, PYGM, PYROXD2, QPCT, QPRT, QRICH2, QSOX1, RAB27A, RAB27B, RAB31, RAC3, RAD23B, RADX, RAET1G, RAG1, RAI14, RAMP1, RAP1GAP, RAPGEF5, RARB, RASD2, RASGEF1A, RASGEF1B, RASGRF1, RASSF6, RBBP8NL, RBM20, RBP7, RBPMS2, RDH5, REEP2, REN, RGN, RGS11, RGS16, RGS17, RGS4, RHBDF1, RHEX, RHOBTB1, RIMS2, RIMS4, RIN1, RIPOR3, RMI2, RNASE4, RND1, RND2, RND3, RNF144A, RNF150, RNF157, RNF183, RNF212, RNF224, RNF39, RNF43, ROR1, RPP25, RPS6KA6, RPS6KL1, RRAS, RSPO4, RTKN2, RTL4, RTN2, RTN4R, RUNX1, RUNX2, RXRG, RYR1, RYR2, S100A1, S100A10, S100A11, S100A16, S100A2, S100A4, S100A5, S100A6, S1PR2, SACK1A, SALL4, SAMD11, SAMD15, SAMD4A, SAMD5, SAXO2, SCARA3, SCARB1, SCEL, SCG5, SCML2, SCN1B, SCN2B, SCNN1A, SCUBE1, SCUBE3, SDC3, SDC4, SDK1, SDK2, SEC14L2, SEC14L6, SEL1L3, SELENBP1, SEMA3B, SEMA3D, SEMA4G, SERINC2, SERPINA1, SERPINB8, SEZ6L2, SFN, SFTA2, SFTPD, SGCE, SGIP1, SGK3, SGMS1, SGMS2, SGSM1, SH2D5, SH3BGR, SH3BGRL3, SH3BP2, SH3RF2, SHANK2, SHC3, SHF, SHROOM4, SIGLEC15, SIM2, SIPA1L2, SIRT4, SLA, SLC15A2, SLC16A10, SLC16A2, SLC16A6, SLC17A5, SLC19A1, SLC1A1, SLC1A5, SLC20A1, SLC22A23, SLC22A31, SLC22A4, SLC24A3, SLC25A15, SLC25A33, SLC25A42, SLC26A4, SLC26A7, SLC26A9, SLC27A2, SLC27A6, SLC29A4, SLC2A13, SLC2A3, SLC2A4, SLC30A3, SLC34A2, SLC35F2, SLC35G1, SLC38A5, SLC39A14, SLC43A1, SLC49A3, SLC4A11, SLC4A3, SLC4A4, SLC5A2, SLC5A8, SLC60A1, SLC6A12, SLC6A20, SLC6A6, SLC7A6, SLC9A2, SLCO4A1, SLIT2, SLPI, SMAD9, SMIM3, SNAP25, SNCAIP, SNCG, SNED1, SNTA1, SNX22, SNX30, SOD3, SORBS2, SORCS2, SOWAHA, SOX4, SOX8, SPAG5, SPATA24, SPECC1, SPHK1, SPINK2, SPINK5, SPINT1, SPIRE2, SPMIP8, SPOCD1, SPOCK1, SPOCK2, SPRED3, SPSB1, SPTBN2, SPX, SRCIN1, SREBF1, SRGAP2, SRL, SSC4D, SSPN, SSTR3, SSX1, ST3GAL6, ST6GAL1, ST6GAL2, ST6GALNAC3, ST6GALNAC5, STAC, STARD13, STARD4, STBD1, STING1, STK32A, STOX2, STRA6, STRADB, STX1B, STXBP5L, SULF1, SULF2, SULT1A1, SULT1A2, SULT2B1, SUSD4, SUSD5, SYBU, SYN1, SYNDIG1, SYNDIG1L, SYNE1, SYNGR1, SYP, SYPL2, SYT1, SYT12, SYTL1, SYTL2, SYTL5, TACC2, TACSTD2, TAGLN2, TBC1D2, TBC1D4, TCAF2, TCEAL2, TCERG1L, TCF7, TCF7L1, TDRD6, TDRD9, TECTA, TENM1, TENT5A, TENT5B, TENT5C, TESC, TEX2, TFAP2C, TFCP2L1, TFF3, TG, TGFA, TGFBR1, TGIF1, TGM1, THEM5, TIAM1, TIMP1, TIPARP, TLCD1, TLE1, TLN2, TM4SF1, TM4SF4, TM6SF1, TMC6, TMC8, TMCC3, TMEM100, TMEM117, TMEM130, TMEM132D, TMEM154, TMEM163, TMEM171, TMEM178B, TMEM184A, TMEM217, TMEM220, TMEM232, TMEM37, TMEM38A, TMEM59L, TMEM63C, TMEM79, TMEM92, TMEM98, TMOD1, TMPRSS13, TMPRSS2, TMPRSS4, TMPRSS6, TMSB10, TMSB4X, TMT1B, TNC, TNFAIP8, TNFRSF10A, TNFRSF10C, TNFRSF11B, TNFRSF12A, TNFRSF19, TNFRSF21, TNFSF15, TNNI1, TOP6BL, TP53I3, TP53INP2, TP63, TPBG, TPD52L1, TPO, TPPP, TPRG1, TPST2, TRABD2A, TRAK2, TRIM14, TRIM16, TRIM17, TRIM29, TRIM47, TRIM58, TRIM63, TRMT9B, TRPC5, TRPV6, TSC22D1, TSPAN33, TTC34, TTC39B, TTLL7, TTYH2, TUB, TUBA1A, TUBA4A, TUBB3, TUSC3, TYRO3, UACA, UBE2QL1, UCP2, UGT8, ULBP2, UNC5B, UNC5C, UNC5CL, UPP1, USP2, USP44, UST, VASN, VAV3, VEGFA, VLDLR, VMP1, VSTM2L, VWA2, VWA5A, WASF1, WASF3, WDR31, WDR72, WDR86, WDR93, WFS1, WLS, WNK2, WNT10A, WNT3, WNT4, WNT5A, WSCD2, WTIP, XK, XKRX, XPR1, YPEL1, YPEL4, ZBTB16, ZC3H12A, ZCCHC12, ZDHHC11B, ZFP36L1, ZFP69B, ZMAT3, ZNF100, ZNF215, ZNF365, ZNF430, ZNF431, ZNF486, ZNF697, ZNF714, ZNF90, ZYX

Column: 13044_2024_205_MOESM4_ESM.docx-0-fromNode
Genes (77): ADGRB3, B3GNT3, CAMK2N1, CATSPER1, CITED1, CLDN10, COL8A2, CREB5, CTSH, CYP2S1, DCSTAMP, DTX4, DUSP5, EPHB3, EVA1A, FBN3, FN1, GABRB2, GJB3, HMGA2, HPCAL4, ICAM1, ICAM5, IGFBP6, IL17RD, IL1RAP, ITGA3, KATNAL2, KCNN4, KCNQ3, KLHDC8A, KRT15, KRT19, LAMB3, LRP4, LRRK2, MACC1, MAMLD1, MET, NECTIN4, NGEF, NOD1, PDE5A, PDLIM4, PLEKHN1, PROS1, PRR15, PTPRE, QPCT, RASGRF1, RDH5, REN, RSPO4, RTL4, RUNX1, RUNX2, RXRG, SCG5, SERPINA1, SLC22A31, SLC27A6, SLC34A2, SLC4A4, SNX22, SSTR3, SYN1, SYNDIG1L, SYT12, SYTL5, TACSTD2, TBC1D2, TENM1, TIMP1, TMEM92, TMPRSS4, TMPRSS6, ZCCHC12

Column: 13044_2024_205_MOESM4_ESM.docx-0-toNode
Genes (34): ABCC3, ACACB, ANXA1, B3GNT7, BID, CBARP, CDH3, CLDN1, DIRAS3, GALE, GALNT7, GLT1D1, GOLT1A, GRB7, HEY2, LGALS3, LIPH, LPAR5, MPZL2, MTMR11, MVP, MXRA8, PLAG1, PLCD3, RAB27A, SDC4, SPAG5, STK32A, TGFA, TMC6, TMT1B, TNFRSF12A, TOP6BL, TUSC3

Column: 13044_2024_205_MOESM5_ESM.docx-0-Gene_name
Genes (39): ANXA1, B3GNT3, CATSPER1, CLDN10, COL8A2, CREB5, CYP2S1, EPHB3, EVA1A, FN1, GABRB2, IL1RAP, ITGA3, KCNN4, KCNQ3, LAMB3, LGALS3, MVP, NECTIN4, NOD1, PDLIM4, PLCD3, PLEKHN1, PROS1, PTPRE, RUNX1, RUNX2, SDC4, SERPINA1, SLC22A31, SLC34A2, ST6GALNAC5, STAC, SYT12, TACSTD2, TIMP1, TMEM92, TMPRSS4, TMPRSS6
